Paper: PMC4283562
Gene lists read by software from the paper's tables and supplementary files (Rummagene). Names were converted to human gene symbols, whatever the organism studied; row order is not kept.

Column: v1.xml-Table_I-Gene_Symbol
Genes (23): ENC1, BAIAP2L2, FAM110C, CDH12, HGF, CAMK4, SRGAP1, CDH13, LGALS2, TF, H1-10, SEMA4C, CD63, FTH1, CBLN2, TPPP3, ADH7, PLP1, MBP, GPR26, NTS, PFDN2, PHIP
